Paper: PMC5614735
Gene lists read by software from the paper's tables and supplementary files (Rummagene). Names were converted to human gene symbols, whatever the organism studied; row order is not kept.

Column: tacg-10-067.nxml--Gene_name
Caption: identified causative genes of PCD include DNAH5, DNAH11, CCDC39, CCDC40, DNAAF1, LRRC6, and DNAI2 (**Table 2**)  Common genes associated with autosomal recessive PCDDNAH5DNAH11CCDC39DNAI1CCDC40DNAAF1 (LRRC50)LRRC6DNAI2
Genes (7): CCDC39 CCDC40 DNAAF11 DNAH11 DNAH5 DNAI1 DNAI2
